Source: Rummagene, which extracts columns of genes from supplementary tables. Genes are given as human symbols even where the study used another organism, and not in the table's order.

Genes (21): ABTB2 AGAP6 AMOTL1 BEND4 CCDC62 CFAP251 COL28A1 COMMD10 CPN1 FBXO21 IL1R1 LDB2 NOS1 OGA P2RX7 PITPNM2 PLIN4 PRSS1 RNF34 UPF3A WDR19
Column: tp20173x1.docx-0-Gene
Caption: Click here for additional data file

Genes (6): BEND4 IL1R1 NOS1 PITPNM2 PLIN4 WDR19
Column: tp20173x1.docx-1-Gene
Caption: Click here for additional data file

Genes (217): ADAMTS4 ADAT3 AFF1 AGL AHDC1 ALDH3B1 ALDH4A1 ALG10 ANAPC10 ANKFN1 ARG1 ATF1 ATF6 ATXN10 BAIAP2L1 BDKRB2 BET1 BMPR2 BRWD1 C10orf88 C1R CADPS2 CAPN6 CASQ2 CAV3 CCNT2 CD7 CD86 CD8A CD9 CDC16 CDC42 CDC42BPG CDKN1B CHKB CIRBP CKAP2 CLIC4 CMIP COG6 CPN1 CPT2 CREBBP CSH1 CSH2 CSMD1 DDB1 DDX1 DDX42 DEF6 DHX30 DHX36 DNAJB6 DRC9 DTX3L DUOX1 DVL2 EHD2 EIF2B2 EIF3K ELF4 ELMO2 EMCN ESR2 EVX1 F2RL1 FBXL20 FEN1 FIG4 FUBP1 G6PD GABRG2 GALK2 GFRA2 GIT1 GLRX5 GOSR2 GPS1 GRB14 GRIK1 GRPEL1 H2BC11 HCLS1 HDHD5 HERC3 HIRA HOXC4 HSPA13 HTR1F HTR6 IGFBP3 IL1R1 IL20RA IMP4 IP6K3 JPH2 KCNH2 KIT KLRG1 KRT8 KSR1 LANCL3 LGALS13 LRP11 MAL2 MAPK14 MAST3 MBL2 METTL2A MICAL1 MORN4 MRPL34 MRPL39 MRPL9 MRPS7 MTA2 MTMR11 MTMR6 MYL12A NCAPH NCK2 NDE1 NDUFB4 NFKBIE NHP2 NIPBL NPAT NPC2 NR0B2 NTF3 NUCLEOLIN OPN1MW2 PARK7 PARS2 PDLIM2 PEX5L PGAM2 PGM2 PIGR PIK3C2A PLD3 PLK1 PODXL2 POLD1 POPDC1 PPP3R2 PPP4R1 PRDM2 PRKCG PRKG2 PROM1 PSMD3 RANBP6 RHOT2 RNASEL RPRD2 RPS15 RPS6 RPUSD2 SATB2 SCIN SDF4 SEC61A1 SELPLG SERPINB9 SH3GLB1 SLC13A2 SLC15A2 SLC27A4 SLC35E2B SLCO1A2 SMARCAD1 SOX6 SPATA2 SPTLC2 SRR SSNA1 SSX2IP STAT2 STX8 SUPT4H1 SYNE2 SYTL5 TBCE TDRD1 TECPR1 TESC TFAP2A TFAP4 THRAP3 THRB TMEM184C TNFRSF11B TNFSF14 TNFSF15 TP53RK TRPV6 TSPAN6 UBXN4 UNC119 URB1 VDAC1 WDR12 WNK1 WTAP YIF1B ZDHHC23 ZEB2 ZMIZ1 ZMYM3 ZNF324B ZNF329 ZNF609 ZNF691 ZNF74 ZWILCH ZWINT
Column: tp20173x1.docx-3-GENE
Caption: Click here for additional data file

Paper: PMC5438033
